Paper: PMC5732876
Gene lists read by software from the paper's tables and supplementary files (Rummagene). Names were converted to human gene symbols, whatever the organism studied; row order is not kept.

Column: v1.xml-Table_4-Transcription_Factor
Genes (16): ATF2, CCNT2, CHD1, CTCF, E2F1, E2F6, HDAC1, MAX, MYBL2, MYC, PHF8, POLR2A, RBBP5, TCF3, TFAP2A, TFAP2C
